Paper: PMC8517150
Source: Rummagene, which extracts columns of genes from supplementary tables. Genes are given as human symbols even where the study used another organism, and not in the table's order.

Column: Table_1.XLSX-Protein_list-Gene_Name
Caption: A total of 2,455 different proteins in the Homo sapiens protein atlas were identified (**Supplementary Table 1**)  Click here for additional data file
Genes (2358): EML4, ALDH1A1, RAB14, RABEP2, PGM2L1, MDH2, SRSF2, HNRNPH3, NME2, SCFD1, NFS1, PPIH, PPFIBP1, ALDH3B1, SLC25A1, TRIM28, UBC, TPI1, PSMD12, LZTFL1, DCUN1D1, UQCRFS1, FMOD, ANXA6, POLR2M, RPL7, EEF1G, NSFL1C, MAP1S, CDK5RAP3, PSMA6, CTSH, RANBP2, SUGT1, ASPN, SRRT, P4HA1, PPT1, SEMA3E, COPA, NDUFV1, STAT6, ATP5PD, ARCN1, CUL4B, SKIC3, SH3BGRL3, RPS4X, NUDT21, LCMT1, SORBS3, OSBPL1A, COL6A3, PBXIP1, GSDMD, ST18, HIBADH, CALR, USP5, DPAGT1, TSG101, NAA10, STT3A, PSMD13, SPR, VPS29, CCT5, LRP1, GNB2, BCLAF1, SNCG, OLFM1, UFD1, PRPS2, ETFA, CDH5, TJP1, LZIC, CHI3L1, MAN2C1, EEF1D, C1QTNF3, NEFL, NFASC, PHB1, PGRMC1, FAH, NIT2, GALNT6, APOL1, EPN1, HNRNPK, NAMPT, VAPA, WASHC2C, SFSWAP, ARL8B, PLCD1, PRKCSH, APOO, PSME2, KPNA6, ABHD14B, MAN2B1, ECHDC1, C11orf68, SNRPA, THBS1, USO1, ESD, TP53I3, SSBP1, PHPT1, GMFB, DAD1, MAT2A, ANPEP, ATP5IF1, DCAF7, KRT74, QNG1, EZR, TKFC, DSG1, PRKAG1, TNPO1, CCT4, TIPRL, ANO6, THUMPD1, TOP2B, C1S, COMP, PGLS, DGLUCY, CRABP2, RPL7A, GNAS, SDCBP, HSD11B1, ATG3, TUBB4A, COA1, MTDH, MTHFS, SNX2, REXO2, PFDN5, GMDS, RPA3, PAFAH1B3, MT-ATP6, PLCD3, ESYT1, EIF3L, UBE2V2, TECR, PTGR3, HOOK3, CHMP5, GOLGA2, HNRNPA3, CCT6A, OXSR1, UFSP2, GIPC1, GUSB, MAP1A, HNRNPA0, ACTB, ALMS1, WFS1, PDCD4, RPS21, AQP1, VIT, SCFD2, IDE, VARS1, CLPTM1, RSU1, PCCA, DDX5, GMPS, SH3GLB1, ITGA6, SOD3, RPA1, GSTM3, FGF2, RRP9, DDX23, HDGF, CCT3, WBP1L, HDAC1, LOC102724971, TRIR, PRPSAP1, PSME1, RANBP1, PGM5, SSRP1, AK3, TMX4, PPP1CB, RPL27A, MBLAC2, VWA5A, PGLYRP2, CSRP2, DMBT1, EPB41L1, EIF3I, EIF4B, NAGA, APOA1, RPS6KA5, NSF, IST1, BPNT1, SDC1, RPS12, EIF4A2, KTN1, ITIH2, PLOD3, LYZ, G6PD, ZER1, C1QTNF7, CEMIP, HINT2, SUCLA2, NAGK, NHLRC2, TSLIG3B, DKK2, RHOC, CLIC1, HNRNPDL, CSTB, IQGAP1, TPP2, SEC11C, NAPG, PLG, COL6A1, RALB, PDLIM5, MAN1A1, S100A4, MAGOH, MPPED2, PLP2, RPS8, ARPP19, PRKAR1A, MOXD1, ALDH3A2, MYOC, CSE1L, HSD17B12, SNAPIN, AKAP7, ACP1, PSMB7, UBXN6, SFPQ, TWF2, MIEN1, DKK3, CFAP46, NUMA1, DNM1L, EDNRA, ECHS1, CHD4, TGOLN2, SAA4, CRYZ, FGB, H2BC26, DTD1, ACAA2, BCKDHB, HABP2, NUP93, PFN1, ACTR2, COPS5, SUSD2, PTMS, KPNB1, ENY2, GET3, CCDC124, PIR, NRCAM, PA2G4, CGREF1, CLEC11A, DENR, LOC102724023, LGALS3BP, RPS18, ORM2, SELENOP, SULT1A1, CSNK1G2, ARF5, NCK1, PRELP, SOD2, TBC1D13, FARSA, TM9SF3, TGM2, ATP5PF, HSPD1, CAPNS1, IFT27, RIC8A, LRRC17, CACNG6, ATP5F1A, SLC6A1, HSPA8, TNFAIP2, MSI2, INS, CAPZB, PFDN2, JAGN1, CNTN4, VPS41, IFI16, LPCAT2, PFDN1, POLR2D, DCXR, SLC25A12, TNS1, TMED2, TTLL12, PLA2G4A, RPL24, HSP90B1, KBTBD11, HSDL1, GNAI1, VASN, SNX9, CAPZA1, PPIL1, GOLIM4, EIF3F, SEPTIN11, PSMC3, EIF3M, STK26, BMPER, NME1, PLEC, USP9Y, CTSD, PSMA3, LXN, CAST, C8B, DPP3, SPCS2, TSPO, PKP3, ATP1B3, SLC44A2, CENPE, TSN, SERPINF2, SERPINB9, PARK7, NPTN, CHL1, CFL1, YWHAE, EIF3G, RPS19, COMMD9, RPLP0, RO60, ATP2B4, TBCB, MT-ATP8, ALDH16A1, TMOD3, ITPA, PELP1, RNF170, AP1G1, EPS15L1, EIF4E, SYNE1, CHMP6, PLPP3, INF2, NDUFS8, SF3A3, SF3A1, TST, DYNC1LI2, PGAM2, CORO1B, COL16A1, YWHAZ, ERO1B, TNRC6C, VTA1, PBDC1, LYST, VWA1, MPST, YWHAB, FSHR, PRR4, AKR7A2, TAGLN3, COTL1, PDCD6, FLG, ATP5ME, TBCD, COPS6, MPV17, CSTA, VCL, SPTLC1, HBA1, PRKACA, DCTN5, SERPINB5, PARP1, ALDH3A1, SKIC8, UMPS, CAND1, MYDGF, P4HB, EWSR1, IGFALS, LEMD2, MAP4K4, DHRS7, NNMT, GPX4, ITSN1, MAP1B, BLVRA, PDE5A, DDB1, SAMM50, FHL2, CLEC3B, PTK7, ANK1, CFHR2, DSTN, CPNE1, CASP14, FN1, TRNT1, CISD1, MOGS, QSOX1, PCBD2, KRT6A, TRIQK, PTGDS, CYB5R3, AIMP1, CRP, ARF3, ATL1, RPLP1, SYNM, IL1RN, COL1A1, ZNF180, PDHB, CPQ, SETD7, SMC1A, TUBB, KHSRP, HDLBP, CMPK1, C5, TGFBI, IGFBP2, YWHAG, RBBP9, HAGH, DDX39A, SNRPD1, STK3, MTAP, REEP5, SLC25A4, RBSN, PLXNB2, MST1, ATE1, TRAP1, EIF3D, NOP2, ITIH3, FAHD1, S100A10, SERPINA5, ITGB4, LGALS7, EIF5B, SRP9, GART, S100A6, CALU, SUPT16H, ANXA11, HNRNPC, NID1, AARS1, CA5B, ADH1B, PPM1L, SLC25A24, RPS9, LRP1B, PGM2, ABCA6, RAB11B, UGGT2, PCBD1, PSAP, ATP2B1, EXTL2, CD99, SLC25A6, XPNPEP1, PDIA3, RBM14, PSMB11, VAC14, PYGL, NUDT16, ACAT1, TOM1, CYP20A1, EIF2AK1, LASP1, ARPC4, ACTN1, DECR1, GPX8, GAPDH, IDH3G, DNAH12, TSKU, ERH, PSMA4, SAA1, RRAS, H3-3A, NUP98, GPC4, AKAP9, ACO2, HINT1, CD47, EHD4, ELAVL1, FUBP1, TPM4, VPS35L, XRCC5, LOC102723407, ADIRF, LSAMP, SEC23A, SURF4, ACTBL2, ERP29, ILF3, EIF2B5, DDAH2, COMMD4, CCDC50, GNAQ, NPC2, SCRN2, NT5C2, RAB35, RPS29, RPL27, PDIA6, TMEM120A, MMP2, ALDH1A3, METTL13, MLEC, SRSF3, DCLK1, RACK1, MFAP4, KLK11, UBQLN1, EEF1A1, PABPN1L, GPNMB, BTD, ACTL6B, MAPK1, VPS35, ARFGAP3, SVEP1, GNL1, COPE, PDXK, PGAM1, STIP1, CNN3, TNXB, CYCS, NEK7, HPGD, NDUFB10, PRPF19, H2BC12, MYOF, FABP5, DBNL, CYB5R1, CBR1, TXNDC17, RBBP4, HSPB1, AP2S1, TPM1, VKORC1L1, ROCK1, SCRN1, PSMA2, NOMO3, DHRS12, BRK1, NDUFA9, XRN2, COX7A2, RPS5, PGK1, COLEC12, UBA1, C9, RNH1, CDH2, TAF15, CARS1, NRM, CSDE1, TFG, PCYT2, PSMC2, BTN3A1, ENDOD1, NEDD8, PGAM4, CHAD, MCTS1, BRMS1, BMP1, DYNLT1, EXOC3, GGH, H1-0, TP53RK, RAD21, AGFG2, RPL26, NNT, CHMP1A, APOC3, CD5L, H2AC21, HTATSF1, VBP1, RPL36, BSG, PRAF2, FBLN5, RBM4B, GNPDA1, RTCB, GMPPB, ATP5F1B, CDV3, PSMD10, EXOC5, DCTN1, NQO1, GLG1, ENPP2, HNRNPA1, HACD2, HYOU1, COX6B1, GNG12, PALM2AKAP2, ARL2, UGGT1, CEP350, NUCB2, RPL6, LRRFIP1, RARRES1, SNX6, GOT1, PRSS1, DPYSL5, LIMCH1, RPL13, ATP1A1, FKBP8, RECQL, PRPF6, C8G, RPL37, HNRNPU, NRAS, PRPF8, C1QC, C4A, STEAP4, GABPA, IPO5, INPP5K, ZNF615, SNX27, MIX23, NAP1L4, PGM1, PTBP1, ELOC, FNTA, CTCF, DAB2, MXRA7, NFIX, RPS16, TM9SF1, CRYZL1, TIMP1, MYH10, NUDC, CHMP4B, CPT2, KDM1A, HIRIP3, FILIP1L, SNRPD3, TMEM109, AP3M2, PHGDH, TPT1, MME, SLC66A3, PTGES3, CNDP2, CLASP2, CFI, SFN, ANKFY1, SERPINA7, ACOT1, CD63, ACAP2, SKP1, CHUK, PICALM, MAPRE1, EDF1, CFB, ABI3BP, UPF1, EIF3E, GPHA2, PCK2, FUS, VPS45, OPRPN, KIF5B, DEFA1, TRIP10, EIF4G2, PMM2, HSD17B4, MYO1D, SHMT2, TXNDC5, COL17A1, LNPK, ANXA1, GSTP1, HSD17B10, PSMB6, DCD, CCNDBP1, APOM, LIMS1, EIF6, SCP2, MICOS13, C1QL3, UBE2L3, LARS1, TRAPPC4, LBP, UQCRB, B3GLCT, MYH11, HNRNPH1, SFXN3, NENF, PSMC5, ERAP1, PTER, COL18A1, BOLA2, KDSR, RPL11, LYPLAL1, EIF2A, ANXA4, THOP1, ASL, VAMP2, MYL12A, COL1A2, MAT2B, AKR1B10, IPMK, PIGR, ATP5F1D, ACTN4, SNX1, CARMIL1, GMPR2, NHP2, NFIC, TMX1, TUBA1B, NTPCR, PABPC1, RNASE4, PEF1, DNAJB1, PCYOX1, ECM2, KLKB1, AGT, CLCC1, DCTN4, FTL, TSNAX, CRK, S100A11, ESYT2, DRG2, GON4L, RAP1B, API5, RPA2, APOA2, LRBA, DARS1, DBI, ARF6, RPS11, HNRNPR, CLTC, SUN2, CFHR1, UNC119B, GYG1, IKBIP, PRDX1, NDUFS2, SAFB, PCSK5, CTNNB1, SNX5, HP1BP3, POTEJ, FKBP5, ITGAV, STX7, GM2A, MYH9, SEC61A1, CCT7, C1QA, RPSA, BCAP31, FKBP10, CARHSP1, LEPROT, AAMDC, ACOT9, EEA1, ASAH1, POGLUT3, APEH, PSMD3, EIF3K, KNG1, CDC37, EPB41L3, HIC2, NBL1, CTSB, ACTG1, RPS6, VPS18, ITGBL1, ARAP1, EHD3, TMED9, HSPA5, HCFC1, JCHAIN, MYO6, NCKAP1L, APOE, CTSV, A2M, SART3, ADAR, OLFML3, PUF60, UBE2K, PKM, DCDC1, PTGR2, ITGB1, GNAI2, OPTC, RAP1GDS1, RALA, TKT, HSPH1, EIF4A3, ANXA2, CLSTN1, PARPBP, DYNLRB2, MAP2K1, CLTA, ETHE1, MGAT1, TRA2B, AMPD2, CD109, ARHGAP1, SNX12, LIMA1, U2AF1L4, KRT13, DCTN2, TIMP2, PPP2R2A, NDUFA5, CTNND1, MSN, PABPC4, CORO1A, LUM, RBMS1, UCHL1, STXBP3, RAD23A, RPS2, ALDH7A1, SUMF2, PRCP, GPD1L, GALK1, LANCL1, AP2M1, NAPRT, SEC24C, NAXD, ACADSB, TM9SF4, AMBP, DDOST, EPB41L2, UBA6, WDR91, TRMT61A, PRPS1, CDC42BPA, ALDH2, CPXM2, RPS7, PSMD11, VPS25, ANGPTL7, NCKAP1, OLFML2B, DPYSL2, KRT5, FH, NAXE, ACTR1B, LRIG1, ATP2A2, COX20, F11, FERMT2, SARNP, BST1, HSPA1B, NQO2, JUP, VPS33A, MYH14, NUCLEOLIN, SNED1, NOP56, PFKP, OGDH, SNAP23, POFUT1, SFXN1, NDUFB6, PHF5A, PFDN6, PCBP2, UQCRC1, SRPX, PAFAH1B2, STX8, HNRNPF, COL4A1, PURA, CAMK2G, BZW1, EIF2S3, HMGB2, MVP, DDT, UBL5, SEMA3F, NDUFAB1, FGG, RPL30, RBP4, QDPR, ACSL4, AP3B1, NACA, FLNB, TLN1, GSR, SET, SLPI, OXCT1, STX12, KLK5, PACSIN2, BMP3, PRMT1, RBM12, COL5A2, TMED10, HNRNPD, BPHL, PSMD5, SRM, GDI1, HDGFL2, ADPRS, RCN3, SERPINA3, GSTM1, FAM76A, RBM3, PAK2, SLFN5, ANO1, SLC38A10, VDAC1, HSPE1, HSPA2, TUBB6, SERPINB6, SEMA5B, PREB, ADK, SPTAN1, NOP58, CZIB, SYPL1, DDR1, PYGM, ITIH4, SNTB2, SPON1, IMPA1, SF3B1, CTNNA1, CHST14, NDRG2, MIA3, MIF, M6PR, ADD3, CTSZ, MGP, HMGA1, HPCAL1, RFC5, APOH, P4HA2, ATRN, CALML5, APEX1, LAMP2, ATP6V1A, RPL14, TWF1, NUCB1, TMPRSS11E, F10, SERPINF1, PHB2, SYNJ2BP, LAMC1, RPL3, RABL6, ATIC, AK1, MMUT, RALY, NDUFV2, PANK4, PEPD, NIPSNAP3A, DPY30, RTRAF, EHD1, SLC2A1, SRSF1, TRPA1, NCEH1, ECM1, LSM14A, PGGT1B, SF3B3, LGALS3, PLIN3, MACROH2A2, PSMC6, CAP1, RRBP1, FBP1, ATG7, PAM, DNAJA1, SEC31A, NIT1, HACD3, TMEM201, PSMD1, ATG16L1, CBX3, MAPK3, DYNLL1, MT-CO2, PSMB1, APP, XPC, RAB5C, BCR, PYCARD, KDM5D, GALT, PDIA5, FAM120A, CNRIP1, CDS2, HMGB1, CXCL14, GPX1, H1-3, FTO, COMMD8, RTN3, ENO2, CSK, NIBAN2, SLC14A2, TARS1, ACO1, EEF2, C2orf76, COLGALT1, AKAP12, MTURN, HSPA4, SF3B2, METAP1, TIAL1, SMARCA5, CFH, IGFBP6, REV3L, ECI2, SOD1, ERGIC1, ACAT2, RPS28, TM9SF2, LYPLA1, RTN4, NR5A2, HNRNPL, RPL19, UFM1, EFEMP2, GRB2, BCAP29, PFN2, HNRNPM, NCLN, SMS, COL28A1, LAMB2, TYMP, XRCC6, PC, RHBDD2, RDH10, IDH1, THRAP3, ABCF3, GSN, MYL6, KRT9, HNRNPA2B1, RUVBL2, GLO1, ZNF823, HMGCL, THBS4, IGFBP7, NKPD1, RAB2B, BTAF1, AKR1C2, RAB13, MYO10, RPL35A, RAB6A, LRRN4CL, H1-2, RAB8B, AFG3L2, GSS, APRT, RPL23A, CHID1, CFP, RPL35, MATN2, TXNDC12, NUP205, IGLL1, DPYSL4, GSTM5, RPS15, UBTFL1, SERPINA4, VPS4B, BTF3, HNMT, IDH3A, C3, MAGT1, PAPSS2, PRKAA1, HBB, PAICS, AP2A2, RARS1, FKBP3, ITIH5, DDAH1, ARHGAP5, IMMT, PIP, H1-10, FBL, ARL6IP5, FDPS, PLAA, SLC25A5, TMED7, ECI1, CD81, RPS10, AHCY, TF, CAPN5, TUBA1A, KYAT3, POR, EIF4H, ERLIN2, WASHC5, GABARAP, CPN2, PGD, HNRNPUL2, HADH, MBNL1, USH2A, WARS1, SEMA3B, GBA1, ASS1, BCL2L13, TXNRD1, COLGALT2, IGSF10, PARVA, C4B, RPL37A, H1-1, BROX, LYPD3, DDX39B, PNPO, CDC42, DHX9, ALDH6A1, GLRX3, HSP90AA1, PPP5C, SND1, S100A9, HADHB, ATP5PB, RAB8A, KRT2, CACNA2D3, UQCR10, CRKL, HP, PTPA, NOLC1, HTRA1, UBE2D3, NPEPL1, NDUFB7, OSTF1, SYNCRIP, GOLGA3, PRKAR2A, ATP9A, FAU, ADD1, EGLN2, BANF1, G3BP1, MECP2, GLUD1, CRIP1, ATL3, STOM, SERPIND1, TUFM, CDH11, NIPSNAP2, ARFGAP2, PTEN, GSTO1, ACSL3, AKAP13, SRP14, H2AJ, XPO7, LCN1, STIM1, COMT, JPT2, DSC1, C1QTNF5, NCSTN, A1BG, COPB1, ETF1, UQCRHL, ARR3, FAM162A, TBCA, SCARB2, TCP1, ZMPSTE24, RARRES2, IGFBP3, CTHRC1, ATP5MG, PITPNB, RPL23, UCHL5, SST, RNASE1, SPTBN1, CLCA4, THSD8, IGF2R, PRSS2, HSP90AB1, NXN, SERPINB8, MCFD2, NCAM1, FAP, RPL13A, IDH3B, RPL15, ABCD3, AP2A1, RPL36A, NARS1, NDUFA8, EIF3A, PITPNA, ANP32A, RPL10, CD82, CST4, ELMO2, GFPT1, LMNB1, SEC11A, H2AZ1, MON2, PPIA, RPL22, SMU1, DDX3Y, HOPX, UBTF, BLVRB, NUP54, SERBP1, NECAP2, APOBEC3A, SELENOF, TUBB2A, ZRANB2, KPNA4, CIBAR2, PSMA1, AGL, OCIAD1, VPS26A, HSPA9, HMGN2, SRSF7, EIF3H, GOLM2, RPS3, TRIM21, LAP3, COMMD2, ADH7, PDHA1, APOA4, EIF5, ILF2, GANAB, BAG3, CRYAB, SNRPE, GHDC, MBOAT7, KANK2, COL12A1, ARPC2, GPR4, STAT1, FKBP2, EIF2B2, SCAMP3, NAP1L1, COPZ1, ZC3H18, ILK, SPAG9, TMX3, PSMD9, KRT14, OTUB1, PRDX5, S100A8, MAPK1IP1L, RPL18A, CASK, SRSF9, NBAS, GNG10, RBL2, SWAP70, MRC2, PREP, ACTR1A, PAFAH1B1, NUDT5, AIP, KRAS, FKBP1A, PTPRM, DHCR24, BIN1, CACYBP, RPL32, TRIOBP, PSMA7, OPA1, PCNA, LRRFIP2, HMGN5, TPD52L2, CPNE3, AP2B1, EXPH5, GLRX, DAG1, PSMB5, DIABLO, RPN2, MDH1, HDHD2, CRIP2, TMSB4X, KARS1, COX5A, SSR3, SKIC2, SFRP1, CP, ANP32E, SNRPF, PSMB4, SORD, GLT8D2, HK1, PDAP1, HEXB, ARIH1, FARSB, ATP5MC1, DDX19A, EMC2, RPL17, PPIB, SH3BGRL, COPG1, PZP, UBE2M, HUWE1, EPHA3, CFL2, RTBDN, COX5B, QPCT, CD9, DPM1, CALML3, LMNB2, NOL3, RRAGC, SUMO2, CALD1, ATOX1, ARL3, HBS1L, SEC22B, C1QBP, PKDREJ, KIF1B, DDX3X, ABCA12, UGP2, NONO, RDX, RELA, DLD, GATD1, KLC1, GORASP2, POLR2B, LRRK1, NPEPPS, PDGFRL, SYNE3, PLTP, VAPB, VMO1, PPM1F, SNRPA1, FASN, PRPH, LSM4, EIF3B, PAIP1, C1R, GNA13, EIF5A, GRIPAP1, COPB2, FN3KRP, TMA7, LTF, U2AF2, ARMCX2, H2AC4, COPS2, DSC2, GNA11, RAP2B, DNAJC5, CDH1, ALDOC, CNR1, ANG, ARHGAP17, TCEAL4, SCGB2A1, CNP, FETUB, AGO1, CLPTM1L, CHMP2B, MAP3K8, CAPG, PMVK, HMGN1, PCOLCE, ST13, PSMD6, STK10, LCP1, ALCAM, HSD17B11, PSIP1, IGFBP4, TUBB4B, EPHX1, PNKP, RPL10A, TUSC3, CD14, DNM2, RRAGA, MARCKS, CCAR2, RPS13, SERPINA6, KCTD12, FKBP9, TTR, CLIC4, VPS50, SYNGR1, AP1B1, CNN2, MGARP, ENO1, COL5A1, HLA-A, UQCRC2, EML2, CCT2, LCN2, TCN2, ALB, LDHB, TBL2, KERA, SERPING1, SERPINE2, SEC24D, THRB, RAB1A, YAP1, MTHFD1, CRTAC1, MRPL49, SEPTIN10, CHMP1B, COXFA4L2, KIF1C, SBDS, GRHPR, DNAJC8, CYB5A, PPP1R26, ADH5, SSB, SIRT3, HNRNPUL1, NIBAN1, A4GALT, COX4I1, ACTR3, TXNL1, PIN1, SACM1L, MACF1, ABCB1, USP7, CAPZA2, DNAJB2, NDUFC2, SMARCC2, YKT6, RPL8, RPS27L, CAPN2, EIF4G1, CANX, ACY1, SUCLG2, ACYP1, PSMC4, PKN3, CAD, EIF3J, EIF4A1, LAMA4, COXFA4, TMEM205, PGAP1, GALNT2, RPS3A, PDLIM1, CCT8, GGCT, LRRTM2, LRRC59, HADHA, CTPS1, KPRP, HSPA12A, DNPEP, PLA2G2A, SERPINH1, MXRA5, RUVBL1, DYNC1H1, NIPSNAP1, C6, RPS6KA3, MTCH2, MACROH2A1, EMD, ANGPTL2, SELENBP1, NEK1, SPARC, LOX, LECT2, NUDT3, PSMD2, HPRT1, SEPTIN7, ARPC5, TRIM41, GAR1, SAR1B, GCN1, CUTA, HACD4, SRSF5, PLS3, AHNAK2, PON1, SNRPD2, SRPX2, MMP10, FGA, EIF1, DPYSL3, EFEMP1, HLA-DRA, ZC3HAV1L, CHCHD3, NDRG1, FUCA2, ANKRD13A, LACRT, RPL4, CLN5, KHDRBS1, DLAT, VPS26B, GALC, MTPN, PDS5B, TAGLN2, EFTUD2, HMGN4, JAM3, PNCK, ALAD, PSMD4, GMPPA, DCTN3, SHBG, CD46, ANXA5, TNN, IARS1, UFL1, MSRA, TPR, CKAP4, TFAM, AP3D1, RAB1B, GTF2I, SLC25A3, RPS14, GJA1, CCDC22, COL11A1, STT3B, RTN4R, LAMP1, DRG1, RAB2A, PEBP1, OR1M1, COL4A3, PFKM, POTEF, SEC13, ROR2, EIF3C, RHOG, CST3, RAD23B, AZGP1, IVD, MTIF3, THBS3, AFDN, GNAI3, KRT1, UBE2N, RBM8A, LMNA, S100A2, TOR1AIP1, MAMDC2, ASPH, HSPG2, UBR4, F13A1, RPL21, FAM114A1, PRDX3, TOMM22, FBLN1, KRT4, NUDCD2, VDAC3, RRAS2, NRP2, ABHD10, CLTB, CLIP1, PSAT1, RIGI, LMAN2, ALDOA, CCDC51, SEC61B, CIRBP, FCRL3, OLFML1, STX4, RAB5B, AP1M1, ARMS2, SEMA3C, SERPINB1, CYBRD1, TRIM3, LUC7L2, VAT1, UGDH, TXN, CYB5R2, GSTK1, UBE2I, ARHGDIB, ANP32B, RPL5, SERPINC1, SNX7, FARP1, QRICH1, RAB18, CCS, NDUFA10, HAAO, GLTP, PSMB2, GNB1, HEXA, DIAPH2, TMEM87B, VTN, ACLY, COL14A1, C1QB, STRAP, ITM2B, TPM3, FECH, BBOF1, AHSG, DAP, SHMT1, COPS8, RAC1, PFKL, GTPBP1, SDC2, EFHD2, CNPY4, ACADVL, S100A13, DLST, PCMT1, SNRPB, PDCD6IP, CORO1C, MAP4, HARS1, LNPEP, KDELR1, CD59, DCAF8, B3GNT7, C7, KIZ, DYNC1LI1, SRI, RPLP2, MYO1C, PRKDC, NUTF2, OGN, RMDN1, PTGES, RPL34, XDH, BDH2, ENG, ORM1, RAB3GAP2, DSP, ATP6AP1, HACL2, LSS, EEF1E1, SEPTIN9, NPLOC4, PSMD8, SDF4, DPY19L1, ATP6V1E1, LSM7, NUP88, AKR1C1, RCN2, DHX15, ATG5, PRRC1, FAM20B, MNDA, IPO7, SMAD4, CYB5B, RPS4Y1, BRD3, MFGE8, LMAN1, SCGB1D1, RHOA, IER3IP1, MYG1, FAM3C, PTGFRN, GLOD4, MYO1G, APMAP, PSMA5, LMF2, PYGB, ATP5F1C, SNX18, CD151, ENPP1, CYFIP1, TSLIG3A, YWHAQ, CNBP, SEC24B, PRKRA, TMBIM1, DDX1, CTNNBL1, DNAJB11, CCDC47, ARPC1B, BUB3, CISD2, ALG1, SNRNP200, PGAM5, TACC1, CTTN, RBM39, SLC12A4, KRT16, PCBP1, HPX, RPS24, SLITRK6, ANXA7, BGN, AFM, SUCLG1, RCC2, DYNC1I2, LRG1, ALYREF, PSKH1, NDUFS3, SAR1A, RPL9, NT5E, RBMX, APOL2, YWHAH, SNX3, PRDX6, F12, CD34, MASP1, DCDC2, CUL3, GLUL, RAB10, RAN, HGS, IARS2, MTCH1, PRDX2, PSMB3, EEF1B2, DUSP3, DDX42, TALDO1, EIF1AY, ROCK2, PDIA4, ACTC1, SPCS3, RPL31, ATP5PO, PSMC1, CAB39, PPIL3, PLXDC2, PARD6G, ERGIC2, COCH, CLINT1, HM13, PPP2CB, INPP1, PODN, WDR1, PSMD14, PTGR1, APOC1, LAMTOR3, DIAPH1, TMPO, COG1, SLK, SUN1, EIF2S1, LCAT, NANS, CNPY2, RPS25, DPT, SERPINA1, VPS36, UTRN, SF1, GNPDA2, VIM, ASMTL, GOLPH3, HNRNPAB, CETN2, UBA2, AHR, ISLR, G3BP2, DEK, CALM2, APOD, DNAJA2, CS, PTPN23, MPI, RCN1, PDGFRB, GNL3L, ATP5MF, KLHDC2, SAE1, CCDC93, LHPP, RPL29, RBM25, LIN7C, WASF2, COG8, FBLN7, COPS4, ABCE1, F2, TMEM43, PEA15, AHNAK, SELENOM, BAZ1B, RPL38, GSTM2, GNG2, B3GNT9, NDUFA13, DCN, PRDX4, COL6A2, TAPBP, HEBP2, COL3A1, B4GALT1, MRE11, GBE1, OGT, LGALS1, CD55, NEBL, ARHGDIA, UNC13D, EMILIN1, FSCN1, SLC25A11, GC, RPN1, RRM2B, PRNP, NUCKS1, COPS7A, WASHC4, DLG1, FCGR3A, H2AC20, GNS, AKR1B1, SPINT1, TRIM25, AEBP1, RNPEP, UBLCP1, GLRX5, NDNF, GPHB5, SEC63, THBS2, MGST3, CPB2, AKR1A1, SVIL, LRPAP1, GALM, B2M, XPO1, CUL1, ITGA5, CNNM4, PPP2R1A, ZC3H12B, ATP5MJ, NAE1, AK4, RPS26, RAB21, DSC3, TFRC, RPS17, PLPBP, ELOB, MX2, ALDH9A1, EIF2B1, FIBIN, NPM1, GNG5, UFC1, APCS, C8A, LRPPRC, SRSF6, PDCD5, FIS1, DDX6, CHMP3, COMMD10, GCSH, PNP, KRT10, ERP44, CD44, MATR3, LRRC47, SSR1, SELL, PPA1, CAMSAP3, GPC1, CLU, LSM8, TTN, SSR4, NES, COPG2, NDUFS6, RPL28, DPP7, TSC22D4, FHL1, HRG, PMEL, DDX17, CAPN1, VCP, MAN2A1, RAB34, LTA4H, PRMT5, NDUFS1, TTC28, OLA1, GOT2, NAPA, ARPC3, H4C1, CSRP1, DOCK5, MAP3K6, RPS15A, NUDT2, RAB7A, UQCRQ, NT5C, EPS15, PTPN11, FKBP7, CFD, CMBL, DAPK1, ITGB5, RPS23, TMT1A, LYN, GDI2, RPL18, HEBP1, TMEM33, ERVV-1, SAMHD1, ARF4, EPRS1, ZC3H11B, LTBP2, FLNA, STAT3, H1-4, APPL1, PTPRG, PLCH1, ITIH1, PROS1, AHCYL1, ECHDC3, COX7C, CHST6, NAA15, EPB41L4B, DERA, FTH1, RTF2, NDUFB4, DAZAP1, MESD, RAB4A, LDHA, RPS20, RPL12, EIF2S2, LSM1, LYVE1, C2, PPM1A, CTBP1, NSUN2, GPI, PI16, AKR1C3, USP14, LAMC2, PTMA, SNU13, CYTL1, PPP1R7, VDAC2
